Paper: PMC11905147
Gene lists read by software from the paper's tables and supplementary files (Rummagene). Names were converted to human gene symbols, whatever the organism studied; row order is not kept.

Column: NIHMS2054994-supplement-Table_S1.xlsx-MB231-K63-SILAC-Gene_names
Genes (86): RPS11 NONO DDX5 ALDOA PHLDA1 ATP1A1 KRT10 PKM PSMD3 MTHFD1 KRT9 PRKDC PSMD2 DDX42 MCM5 HSP90AA1 TCP1 RPL23A TUFM CCT8 RPS4X SMU1 PSMC4 RPL27A RARS1 PPP1CC GANAB KRT1 EIF3A EIF3L WDR5 CSE1L ALDOC PABPC1 CLTC UBB PPP1CB IK EEF1G FLNA CAD ACTG1 ACLY CCT4 RBM33 RPS6 HSP90B1 TUBB LRRC59 HNRNPK TLN1 VPS26A PPP1R10 FASN KRT14 LARS1 FLNB FLNC TAF2 TUBA1C HSPA9 RPS18 YY1 ARF3 HSPA5 LRPPRC RPS3 RPS16 VCP CHD8 CCT6A CALR PFN1 HSPD1 PSMC2 TFRC HSPA1B DCAF7 WDR82 DYNC1H1 NUFIP2 IARS1 ATP2A2 HSP90AB1 SFPQ HSPA8

Column: NIHMS2054994-supplement-Table_S1.xlsx-overlap_with_Parkin_targets-Unnamed_1; NIHMS2054994-supplement-Table_S1.xlsx-overlap_with_mito_genes-Unnamed_1
Genes (70): EEF1A1 EIF2S2 PKM CCT6A ATXN2L PHB1 NUP205 PLK2 RPS3A TUBB4B YY1 RPL12 EIF2S1 PSMC6 HSP90AB1 TOPORS NLE1 CCT8 RPL23 CTPS1 RPS20 RPS15A FASN EIF4G1 RPL23A ABCF2 PABPC1 CCT3 SPTAN1 EEF1G MYO1C RPS11 IPO5 DDX5 NONO TCP1 EIF3B LRPPRC SMC2 RACK1 UGDH PGK1 ACLY FAM76A RAN HSP90AA1 HSPA8 ALDOA VARS1 EIF4A1 RPL9 TPR PFN1 SLC25A5 RPS8 RBBP7 CCT5 RPL6 NACA SLC25A4 CKAP5 SQSTM1 PSMA2 STUB1 CAD ARPC4 BIRC6 PSMC1 HUWE1 RPS16

Column: NIHMS2054994-supplement-Table_S1.xlsx-overlap_with_Parkin_targets-Unnamed_2
Genes (83): CYC1 RHOT1 SAR1A MFF PTGES2 MTARC1 FUNDC2 TIMM17B COX4I1 ATAD3A SCO2 GPD2 MTFR1L TOMM40 VPS13A AIFM1 TOMM70 CANX OCIAD1 TBC1D15 MIGA1 NDUFB7 BCL2L13 SCO1 MTARC2 HK1 EXOG HSDL1 MARCHF5 ARMCX3 MAVS CYCS MTX1 COA3 RAB3D NAPG CPOX GK COX6C HK2 DNAJC11 RMDN1 NT5C3A MTFR1 NDUFA8 NDUFS5 ATAD3B AK2 CUL2 RAB5C GPAM MYO19 RMDN3 CYB5R3 ATAD1 APOO TMEM263 MFN1 MFN2 EXD2 VDAC2 TRABD SYNJ2BP CYB5B NME3 CPT1A NDUFB11 HSPB1 CHCHD3 CISD1 NDUFB1 VDAC3 TMX1 TMEM11 ACSL1 RAB11B OPA1 VDAC1 MTX2 AGK SAMM50 RHOT2 AKAP1

Column: NIHMS2054994-supplement-Table_S1.xlsx-overlap_with_mito_genes-Unnamed_0
Genes (117): COPG1 EP300 PABPC4 EHMT2 EIF3M SMARCC1 SIK3 KIF4A PDS5A ZFP36L2 ZNF609 BAG3 TCAF1 STARD13 MFN1 CREBBP IRS1 TBL1X SKIC2 ASS1 PSPC1 SOS1 FBXO21 SEC23IP ABCF2 STUB1 MARCKS COPB2 TRIO NEDD8 PSMA5 WDFY3 DDX42 CLASP2 MAGEE1 PHLDB1 CTNNB1 PCBP1 LAMB2 BIRC6 MAP4 CARD6 UBE4B RRM1 TOPBP1 TANC1 VPS26B MAMLD1 FBLN2 GEMIN5 CCDC33 ANLN RXRA TJAP1 CDC73 CKAP5 FADS2 SEPTIN11 HSP90AB1 PTPN14 KCTD10 CSRP2 ATXN10 IPO4 XPO5 KIF15 GCN1 HSPH1 AXIN2 VPS13C TOP1 FRMD4A BAG6 MSH6 PBXIP1 TAB2 INTS3 BLTP3A FAM120C EHD1 NEDD4 PABPC1 ZC3H18 NCAPD3 ANAPC1 NF1 DPP9 ZNF281 TNS3 MAP3K4 FASN WAPL HELZ ATXN2L NMNAT1 ANKLE2 HUWE1 IQSEC2 EIF4G1 KMT2E TTK PEG10 CLIP2 RAVER1 USP9X NRBP1 RAD21 NSUN2 GIGYF2 PDZRN3 TMLHE FAM76B ATXN2 FADS3 CHD1 HDLBP DOCK1

Column: NIHMS2054994-supplement-Table_S1.xlsx-overlap_with_mito_genes-Unnamed_2
Genes (1095): CHPT1 BCO2 PHYH PREPL MIGA1 SLC25A20 CRLS1 MIPEP ACAT1 CYCS HEBP1 SLC25A3 BNIP3L PGS1 COX6A2 SPHK2 MTFMT SSBP1 GFER NOCT ECHDC2 PRORP TMEM177 ROMO1 PRKACA TIMM13 EXD2 MRPL15 DCAKD MTCH2 UCP3 MRPS6 POLG TRMT5 ALDH3A2 GFM1 TMEM126B TMEM205 MECR MAOB MUL1 ECHDC3 KMO OXR1 MRPS26 GADD45GIP1 MGARP SLC25A4 NARS2 MTX1 AGPAT4 PUS1 OPA3 MRPL34 ALDH1B1 PDHA2 PRELID3B DGUOK TTC19 NDUFAF3 PNPT1 TSPO TFB1M SLC25A25 ACSS1 BDH1 STX17 GATD3 CPT1B MRPL39 DNM1L NDUFS7 TDRKH MRPL12 SEPTIN4 SURF1 FASN REXO2 COX10 DNAJC19 YME1L1 NDUFA5 UQCR10 DHRS4 LYPLA1 PEX11B GCDH OXSM PMAIP1 IDI1 SLC25A22 MARCHF5 MRPL17 NDUFA7 NDUFA1 UQCC1 THNSL1 PISD CCDC51 POLB MT-ND3 SMIM26 AURKAIP1 CHCHD1 AK4 MTHFS ME3 FABP1 COX17 FPGS ACLY SLC25A36 NDUFA10 ARG2 ETFRF1 RDH13 LETM1 AHCYL1 MT-CO1 COX5B NDUFA2 PXMP4 SPTLC2 FOXRED1 MT-ND6 PDE2A ABCB8 ACO2 CS NDUFAF4 AK2 COX14 MRPL1 NDUFS8 SLC25A33 UNG ARMCX3 APEX1 SCO1 SCP2 ABCB10 AKR1B10 MRPL27 ALAS2 SMDT1 HSPA9 ABCD2 UQCRC1 LIG3 COX8A NDUFB11 METTL8 PLD6 MCU PRDX5 GFM2 NMNAT3 FTMT COQ7 MGST1 DNAJC30 COX6B1 SLC25A29 OMA1 TRAP1 HADHA GATC BPHL MRS2 MTFR1L PXMP2 TMEM11 OPA1 ARMCX6 NDUFB9 BOK CEP89 MRPL55 GPAM SYNJ2BP MRPL38 RHOT1 LDHAL6B MRPL44 MIMS1 ACOT7 TIMM17B CPT1C ADHFE1 CLPB NAXD TAMM41 NDUFB2 ALDH18A1 TIMM50 NUDT2 DNLZ PGAM5 TOP1MT OAT TRUB2 ADCK1 STOM MRPS11 LETMD1 GSR COX5A RNASEH1 MTERF2 TIMM21 AGXT2 ACSM3 PRKN ATP5F1E RMDN3 SLC25A44 NFU1 SLC25A13 FDX2 UQCRC2 COA5 MFF MTHFD2L TIMMDC1 CBR4 TUFM MALSU1 OCIAD2 PTGR3 SLC25A32 TIMM10B UQCRH UCP1 MRPL19 SLC25A16 CBR3 MRPS28 SUOX MCCC2 OGDH CYP27A1 DHRS2 TIMM9 PDK3 TST RSAD1 EHHADH ATP5PF COQ10B FKBP8 CYP11A1 PRODH ACOT2 D2HGDH ACAA2 ADCK5 MDH2 YARS2 HSD17B10 MRPL58 SLC25A47 ABAT OSBPL1A MTG2 ETFDH GTPBP6 SDHAF3 YRDC AGK DARS2 MTPAP LYRM7 CISD3 NDUFB8 PRODH2 MTIF2 SMIM8 MPV17 AGPAT5 MRPS18B GSTZ1 ATP5F1D NSUN3 COX7A2 DNA2 PNPLA8 NDUFV2 ME2 NDUFC2 MRPS10 OSGEPL1 MRPL21 BCS1L PDP2 COQ9 CLPP CHDH MTFR2 TMEM143 IDH3G ETFBKMT SUCLG1 ATAD1 MIMS2 SPIRE1 AFG1L TOMM6 HINT2 PARK7 LIAS NDUFA9 FKBP10 ACAD9 ERI3 ETFA SLC25A21 MRPL30 NDUFAF8 PRELID2 GLYAT AGMAT TIMM17A MRPL50 THEM5 BBC3 MPV17L2 CHCHD5 BCL2L1 TMEM70 FTH1 MRPS31 ABHD10 PRELID1 TRMT1 NDUFS2 HTD2 PINK1 LYPLAL1 SLC25A48 TIMCC RIDA COX7B HAGH MRPL14 LONP1 PARL CHCHD6 NBR1 IBA57 SARS2 MCAT NIPSNAP3A PRELID3A NUDT5 OGG1 MPST FAHD2A OGDHL SFXN4 ECSIT POLQ GPX1 PDHA1 ALDH9A1 AIFM1 AKAP1 GUF1 TOMM34 MRPL28 MMADHC NDUFS6 CYP11B1 DLD ISCA2 HADHB MRPS33 MTO1 MYG1 PMPCB IMMP1L VDAC2 MRPL46 PPA2 CPT2 PANK2 COA8 SIRT3 GPD2 ACADVL ASPNAT ACSM4 PCCA CPT1A C1QBP BCAT2 MRPS12 SHMT2 DGLUCY SPG7 ATP5MF LETM2 GLDC MACROD1 HIGD2A ACSM5 SELENOO CRY1 PLSCR3 GPX4 DMPK ATP5MG TCAIM SLC25A14 PPTC7 SLC25A37 ALAS1 SLC25A30 GUK1 ATP5PB ALKBH1 DNAJA3 MICOS10 ADCK2 SLC25A46 MRPS25 CAT ACSL1 NGRN MRPS21 MCCC1 ACACA UQCRQ PTRH2 NDUFB4 ECI1 PMPCA NSUN4 MRPL16 ACSF3 ANTKMT GRHPR DHRS1 PCBD2 UQCR11 TSFM MRPL35 FDXR MRPS18A YBEY SFXN5 SNAP29 CKMT2 RMDN1 SIRT4 HCCS MRPS18C MCL1 MRPL33 RAB5IF MTX3 VDAC3 ALDH5A1 TMEM14C MT-ND4L ETHE1 PRDX6 PTCD2 IDH3B PET117 NDUFA6 BOLA1 SLC8B1 SQOR AIFM2 SLC25A43 HSCB AADAT SLC25A31 BOLA3 MRPL10 PNPO MRPL23 KYAT3 CASP3 MT-ND1 MUTYH MRPL47 GSTK1 COX19 CYC1 DDX28 DUS2 MRPL57 CLYBL SLC25A38 COQ6 NDUFA11 NADK2 HSPE1 NTHL1 SPATA20 IFI27 DNAJC28 COA7 NDUFB10 NDUFB7 NDUFAB1 MCUR1 TIMM8B ACAD11 ARL2 CHCHD7 MCEE TOP3A SLC25A5 LIPT1 GRPEL1 SLC25A2 NIT2 GCSH COX11 COQ4 NME4 MRPS24 STARD7 ISCU MRPL3 DHRS7B ACP6 ATP5MC2 OXA1L FASTKD5 ISCA1 MT-ATP8 SERAC1 SPATA19 HSDL2 TOMM40 SDHA ECHS1 IDH3A MRM1 DAP3 MFN2 CHCHD4 PYCR1 SLC25A27 MRPL20 STAR MTIF3 ECHDC1 CRYZ SLC25A12 NDUFAF7 UCP2 SDHB SOD1 SAMM50 ATP5F1C IVD GLRX2 DLAT NAXE MRPS27 TMEM186 MT-CO2 TOMM7 OTC BCKDK GTPBP3 CASP9 MRPL18 COA4 L2HGDH IMMT PTCD1 ECH1 MICU1 NUDT13 MRPS22 VPS13D SDHAF4 NDUFB3 TRMU CCDC90B DMAC2 FECH FLNB CPOX MPC1 CDK5RAP1 NEU4 NT5DC3 FASTKD2 METAP1D GOLPH3 ATP5F1B MYO19 DMAC2L AIFM3 GLYCTK EFHD1 IMMP2L MTRF1 BIK CMPK2 PDSS2 BCL2L11 ACADSB SLC25A40 ATP5IF1 SOD2 OXLD1 PDK1 NAGS ACADL GTPBP10 MRPL37 AARS2 PRIMPOL PICK1 HINT3 FDPS NRDC GLOD4 SLC30A9 COQ5 BCL2 NT5M BCL2L10 LAP3 MRPL51 CMC2 DHTKD1 HSD17B4 STYXL1 CARS2 PDHX IDE SLC25A18 GPAT2 HDHD5 NNT SUPV3L1 MRPS15 SLC25A34 ALDH2 MPV17L COX6B2 TARS2 ELAC2 PTGES2 NSUN2 CASP8 ATP5F1A TXNRD1 PRSS35 ATP5PO RCC1L TOMM20 MLYCD ATP5MJ SDHC MTHFD1L NDUFAF6 COX4I2 DIABLO UQCRB MRPL11 METTL4 CYP27B1 ARF5 MRPS16 MRM3 MAVS FMC1 HOGA1 POLRMT COA6 MRRF SLC25A42 NDUFC1 NDUFS1 NLRX1 GRSF1 AASS LIPT2 NIT1 MCRIP2 DHODH TFB2M TRIT1 MRPL24 QDPR MOCS1 NUDT8 SDSL SDR39U1 EPHX2 RAB24 MPC2 TACO1 SLC25A45 PLPBP SLC25A26 THEM4 ABCD1 MRPS35 MRPL2 BID HTRA2 NLN ARMC10 MTERF4 NME6 MAOA NIF3L1 HDHD3 BCL2L2 NDUFS4 NDUFB6 PTRH1 MT-ND5 ATP5MK PPOX FAM185A SFXN3 COA3 SLC25A10 SUGCT MGST3 TOMM40L COX18 SLC25A35 PPM1K DNAJC15 COASY LYRM9 NDUFV3 TSTD1 MCUB HSD17B8 PRDX4 MSRA FASTKD3 MT-ND4 HAO2 ATP5ME ALKBH7 NUBPL COXFA4 CYB5R3 SLC25A28 RECQL4 FAHD1 TIMM23 MTCH1 HARS2 LYRM1 EXOG MIX23 PARS2 MRPL40 PRXL2A MRPS17 PAICS COX16 HMGCL PNKD EARS2 FBXL4 ACOT11 SDHAF1 ABHD11 CROT CRAT GRPEL2 NDUFA12 RTN4IP1 MARS2 VDAC1 MRPL52 TMEM65 OXCT1 PYCR2 CLPX NDUFAF5 SPR ALDH1L2 FASTK MIEF1 LACTB ACAD8 ACACB MICOS13 MRPL41 PCCB MRPS34 QTRT1 NDUFAF1 MRPS5 RPIA SLC25A11 NDUFA3 SLC25A41 TIMM44 SPRYD4 MSRB2 XPNPEP3 MRPS23 TXNRD2 USP30 BLOC1S1 TXN2 ACOT9 FARS2 TMLHE TRIAP1 ATPSCKMT POLDIP2 MRPL32 MTERF3 ECI2 VWA8 HSDL1 BAX COX6C BCKDHB MMAB PABPC5 GPT2 PDP1 HADH LDHB PIF1 PDK4 SLC25A24 MRPL4 ABCD3 ACADS SUCLA2 FIS1 PDHB PTPMT1 GATB RARS2 MTX2 OXNAD1 ABCB7 TRNT1 ATP5MC3 WARS2 TIMM22 AUH IARS2 MTFP1 FHIT NUDT19 DBI PCK2 THG1L ARMCX2 CYP11B2 MRPS7 METTL15 PYURF PDF ACSS3 AMACR COX15 MRPL54 DNAJC11 KARS1 TEFM ACSF2 SLC25A53 NUDT6 FDX1 AK3 BAD MMUT NDUFS3 PRDX2 POLG2 DUT COX4I1 GLUD1 IDH2 LRPPRC NT5DC2 MTRES1 ANGEL2 OCIAD1 COMTD1 DECR1 ALDH4A1 HEMK1 PET100 TOMM5 GDAP1 TOMM20L CCDC127 PDK2 COMT AFG3L2 ACOT13 COX6A1 PITRM1 DMGDH ATP5MC1 GOT2 CYP24A1 DBT SLC25A19 STOML2 FASTKD1 NIPSNAP1 RFK RBFA HTATIP2 METTL5 DELE1 GHITM ABCB6 MAIP1 NIPSNAP3B MICU2 MT-ND2 SLC25A15 ATPAF1 NDUFS5 LDHD PRDX3 ALDH6A1 DNAJC4 TMEM126A NDUFA13 GCAT COX20 HPDL LACTB2 CISD1 COQ8B BCKDHA TFAM ABCA9 ADCY10 AGXT HIBADH AMT CYB5B VARS2 COX7A2L AKAP10 SLC25A1 LYRM2 MTARC1 SLIRP CEBPZOS BAK1 FLAD1 CHCHD2 METTL17 UQCC3 PUSL1 TIMM10 SUCLG2 NOA1 NDUFB5 LARS2 MRPS2 RHOT2 MTRF1L PTCD3 MICU3 KGD4 MT-ATP6 PIGBOS1 MMAA FAM162A GLRX5 MRPL22 ATP5PD BNIP3 HSPD1 SLC25A23 DMAC1 PDPR PHB1 MRPL43 FASTKD4 SARDH APOO MRPL53 MRPL48 PAM16 SCO2 DHX30 SIRT5 NFS1 TWNK CHCHD10 SDHAF2 UQCC2 ALDH1L1 MRPL49 TIMM29 SDHD MT-CO3 RDH14 SFXN1 CMC1 ERAL1 SLC25A39 TOMM70 MRPS30 ENDOG GLS2 TK2 MTHFD2 MRPL9 FUNDC2 MRPL45 MRPS14 DCXR NDUFA8 PDSS1 SND1 FUNDC1 QRSL1 UQCRFS1 NUDT9 MRPL36 NIPSNAP2 COX8C DLST MTARC2 ARMCX1 MRPL42 ACSM1 MTG1 COQ2 TRMT10C ATAD3A RPUSD4 PLGRKT SPHKAP COQ10A HIGD1A MRPS9 HINT1 SLC25A51 RPUSD3 TOMM22 MIGA2 CPS1 FXN MFN1 PDE12 ACSL6 LYRM4 NDUFAF2 SFXN2 ATP23 GATM ACADM ACOD1 MRM2 RMND1 MRPL13 CSHL1 ALDH7A1 MTFR1 ETFB MSRB3 HMGCS2 SMIM20 BCL2L13 COX7A1 PHB2 COX7C CHCHD3 ATPAF2 APOOL MGME1 GLS MIEF2 PPIF HIBCH TRMT2B COQ3 ACAD10 NDUFV1 NME3 COQ8A
